Gene lists read by software from the paper's tables and supplementary files (Rummagene). Names were converted to human gene symbols, whatever the organism studied; row order is not kept.

Genes (28): CASP7, CD40, TP73, AKT1, HRK, BIRC3, DAPK1, TNFSF10, CD27, NOD1, CIDEA, BAG3, TNFRSF21, BCL2A1, CD70, IGF1R, BIK, BNIP1, APAF1, CARD8, CASP10, TNFSF8, BRAF, TNFRSF9, FAS, BNIP3, LTA, BCL2L11
Column: v1.xml-Table_1-hAT2_cells

Genes (29): TP73, TNFSF8, TRAF3, BNIP3, FAS, TNFSF10, BIK, TNFRSF10A, CASP6, AKT1, CASP8, APAF1, BAG4, TP53, CD27, CIDEA, CASP7, CD70, IGF1R, BAG1, CASP4, BCL2A1, MCL1, TNFRSF9, BAX, GADD45A, DFFA, HRK, CASP9
Column: v1.xml-Table_2-H292_cells

Genes (22): TNFRSF11B, TNFRSF25, LTBR, BNIP2, BFAR, AIFM1, TNFSF10, TP73, TP53, TNFRSF9, CASP6, ABL1, BCL2A1, LTA, CASP3, NOL3, CD40LG, BCL2L11, RIPK2, MCL1, NAIP, BCL2
Column: v1.xml-Table_3-A549_cells

Genes (15): TNFSF8, CASP7, AKT1, CIDEA, CD70, TNFSF10, BCL2A1, TNFRSF9, FAS, BAX, BNIP3, TNF, CD27, CASP9, BIK
Column: v1.xml-Table_5-Gene

Genes (16): RIPK2, LTA, BAK1, CFLAR, TNFSF10, TNFRSF25, BCL2L11, NOD1, TNFRSF9, CASP3, BAX, CASP6, MCL1, CD40LG, TNFRSF1B, LTBR
Column: v1.xml-Table_6-Gene

Paper: PMC3489971
